Paper: PMC5468495
Source: Rummagene, which extracts columns of genes from supplementary tables. Genes are given as human symbols even where the study used another organism, and not in the table's order.

Column: NIHMS830044-supplement-1.docx-6-Nearest_gene
Caption: Risk (PROSPER); Rotterdam Study cohorts 1 and 2; and the Women’s Health Initiative (WHI) (**Supplementary Text**)
Genes (15): LRRC63, CADPS, SLC24A3, KCNN2, UQCC1, TINAG, TAFA4, CNTLN, SETBP1, FARS2, DNM3, CSMD1, NRXN3, ME3, MDN1

Column: nihms830044.nxml--Gene
Caption: one was significantly associated with an ECG phenotype when multiple comparisons were accounted for (**Table 3**)  Results for pharmacokinetic, pharmacodynamic, and QT main effect candidate SNPsQRSHACYP2C9NOS1APTCF7L2KCNJ11ABCC8TCEA3RNF207ATP1B1SPATS2LSP3TTN-CCDC141SLC8A1SCN5A-SCN10AC3ORF75SMARCAD1SLC4A4GFRA3GMPRSLC35F1-PLNCAV1KCNH2AZIN1LAPTM4BNCOA2FEN1-FADS2GBF1KCNQ1ATP2A2KLF12ANKRD9USP50-TPRM7LITAFLIG3MKL2CNOT1CREBBPKCNJ2PRKCAKCNE1
Genes (33): CYP2C9, GFRA3, TCEA3, AZIN1, ANKRD9, KCNJ11, NCOA2, ABCC8, CAV1, SLC8A1, ATP2A2, LIG3, SP3, MRTFB, NOS1AP, LAPTM4B, KCNE1, GMPR, GBF1, CREBBP, TCF7L2, SPATS2L, PRKCA, KCNJ2, ATP1B1, KLF12, KCNQ1, CNOT1, SLC4A4, RNF207, LITAF, KCNH2, SMARCAD1
